Paper: PMC7039996
Source: Rummagene, which extracts columns of genes from supplementary tables. Genes are given as human symbols even where the study used another organism, and not in the table's order.

Column: 41398_2020_760_MOESM3_ESM.xlsx-DNM-Gene
Caption: involved in ASD susceptibility. This led to a list of 81 genes (Sup Table **2**)  Table S2. List of gene with a significant excess of de novo truncating variants in the literature
Genes (84): CASZ1, KATNAL2, NRXN1, DIP2C, KDM6B, KCNS3, ASH1L, SLC6A1, GIGYF1, CHD2, PTEN, CNOT3, MECP2, KCNQ2, PHF3, CAPRIN1, DIP2A, LMTK3, DYRK1A, KMT2A, ARID1B, MYT1L, BCL11A, PARD3B, UPF3B, PHF2, SRSF11, TBR1, DOCK8, NUDT17, POGZ, NAA15, FOXP1, SYNGAP1, PPP2R5D, CDC42BPB, ZNF292, SPAST, HECTD4, CUL3, STXBP1, UBN2, SHANK2, SET, KMT2E, RELN, RANBP17, GRIN2B, TRIP12, RIMS1, PLXNB1, SPEN, NFE2L3, WAC, HIVEP3, CIC, DHX57, SRCAP, SETD2, NCKAP1, MED13, WDFY3, ILF2, CHD8, ANK2, DSCAM, SMARCC2, KMT5B, PAX5, PER2, TNRC6B, GIGYF2, ANKRD11, TRIP11, SCN2A, ADNP, ASXL3, CACNA2D3, TCF7L2, UNC5B, KDM5B, TAOK2, MED13L, SHANK3

Column: 41398_2020_760_MOESM4_ESM.xlsx-Genelist-Gene
Caption: three sets yielded a high confidence list of 217 ASD susceptibility genes (Sup Table **3**)  Table S3. List of 217 genes conferring ASD susceptibility prioritized in this study
Genes (217): PHF3, HIVEP3, SHOX, SETD2, DDX3X, MED13L, RAB39B, SYNGAP1, RFX3, SMARCA2, PAX5, PPM1D, PLXNB1, DPP10, MBOAT7, RIMS1, PCDH19, SETD5, NRXN3, IQSEC2, STAG1, DNMT3A, LHX1, SHANK2, ZBTB20, HEPACAM, NRXN1, ASH1L, DYNC1H1, UBN2, KMT2C, ILF2, NIPBL, DIP2A, KDM6A, KMT2A, TRIP12, PPP2R5D, BCL11A, TAOK2, RERE, ASTN2, CELF4, CHRNA7, GRID1, DDX53, PCCB, RPS6KA3, CDKL5, MDGA2, GIGYF1, HCN1, TSC2, HECTD4, ARHGAP32, KCNQ2, CTNNB1, TNRC6B, DOCK8, PARD3B, TRPC6, SHANK3, BCKDK, VPS13B, UBE3A, EHMT1, ASMT, SCN1A, PRKN, CNTNAP2, ASPM, GABRA5, TAF1, SLC6A8, SET, EP300, PIK3R2, DIP2C, CHKB, PAX6, DLGAP2, ELP4, ZNF292, KDM5B, TMLHE, BRAF, MACROD2, DEAF1, SEMA5A, GATM, CHD8, MYT1L, CDK13, KCNS3, CASZ1, SRCAP, SATB2, UPF3B, TRPM1, DPP6, MECP2, SNX14, UNC5B, SRSF11, SYNE1, NAA15, CIB2, TBR1, TCF4, DHCR7, NACC1, PTCHD1, PLXNA4, PSMD12, TCF12, AHDC1, TSC1, SLC9A6, NR2F1, KMT2E, NTNG1, CHD1L, SLC1A2, MET, SMARCC2, STXBP1, HERC2, GRIA3, SHANK1, ASXL3, CHD2, DPYD, CIC, CACNA2D3, MEF2C, NLGN1, SPEN, ARID1B, ANK2, SOX5, NCKAP1, POGZ, RELN, CNTN4, SIN3A, FOXP1, FZD9, NDE1, WAC, SCN8A, LRBA, GRIN2A, KIRREL3, WWOX, KATNAL2, ANXA1, CDC42BPB, PTPN11, NLGN4X, RAI1, WDFY3, CHD7, DAPP1, NR4A2, CAPRIN1, IL1RAPL1, SGSH, HNRNPH2, DHX57, DLG1, ARX, NLGN3, CUL3, PRODH, SPAST, NSD1, LMTK3, MAGEL2, ANKRD11, AUTS2, YWHAE, NF1, FOXG1, FMR1, PHF2, USP7, TBC1D5, TRIP11, TCF7L2, PTEN, CNKSR2, DYRK1A, OCRL, MBD5, KAT6A, PER2, ADNP, GRIN2B, SCN2A, MED13, PCCA, DSCAM, TSPOAP1, CNOT3, PACS1, KDM6B, NFIX, KCTD13, CYFIP1, KMT5B, CACNA1C, ALG6, SMC3, SLC6A1, GIGYF2, UNC80, EBF3

Column: 41398_2020_760_MOESM6_ESM.xlsx-Feuil1-Gene
Caption: inherited, we decided to consider them as variants of unknown significance (VUS) (Sup Table **5**)  Table S5. Nucleotide variants of unknown significance found among the 253 ASD subjects
Genes (44): RELN, DYRK1A, SETD2, NAV2, PYHIN1, PACS1, TRIO, TCF20, GRIN2A, DIP2A, DYNC1H1, RERE, NLGN4X, CHD8, ASXL3, AGAP2, NRXN1, KMT2E, DEAF1, TAF1, KCNQ2, PTK7, ZNF559, TBR1, ASH1L, MED13L, ZBTB20, TRIP11, SYNGAP1, SHANK2, DSCAM, KMT2A, TAOK2, CTTNBP2, PHIP, SET, SIN3A, CNTN4, MBD5, SCN2A, PCDH19, SHANK1, WDFY3, SOX5

Column: 41398_2020_Article_760.nxml--Gene
Caption: As shown in Table 2, ASD-contributing CNVs were present in 18/25**3**  Nucleotide variants conferring susceptibility for autism (stratified by category) identified among the 253 ASD subjects. Nucleotide variants in genes harboring a statistically significant excess of de novo PTVs were classified either as susceptibility variants in class A genes (false discovery rate (FDR) <5%) or as probable susceptibility variants in class B genes (10% < FDR < 5%). Nucleotide variants in syndromic ASD–related genes were classified using the guidelines from the American College of Medical Genetics-Association for Molecular PathologyCHD8NRXN1ANK2GIGYF1KDM5BRIMS1SETD2DIP2AHECTD4SPEN
Genes (10): RIMS1, DIP2A, KDM5B, ANK2, HECTD4, NRXN1, CHD8, SETD2, SPEN, GIGYF1

Column: 41398_2020_760_MOESM2_ESM.xlsx-De_novo-Gene
Caption: published cohorts. Since these genes have been identified in several, sometimes redundant recent trio studies**1**  Table S1. De novo PTVs among ASD patients from SSC, ASC, ACGC, TASC, MSSNG and AGRE cohorts
Genes (676): DNAAF9, STXBP5, URB1, EPHB2, LRP4, CAPRIN1, RPS6KA3, SIX2, ASB4, UPF3B, UNC79, PPM1D, SRRM2, NOTCH1, SPAST, DHX9, PFKFB2, CDAN1, FKBP15, TGM1, LRFN2, DNM1L, ZNF292, NFKBIL1, SKIDA1, SOX5, ARMC2, CPD, CUL1, ICE2, WNT9A, ANP32A, SIK3, ICE1, KDM6B, RIPPLY1, DESI2, TUSC1, HECTD1, ATP13A3, VAV3, SLC7A7, STAU1, NRG4, CKAP5, DYNLT2, PTMS, FREM3, AFM, CROT, CSDE1, GIGYF1, NOXO1, CUX2, DHX29, GABRB1, REPIN1, ADGRB1, SLC6A1, TRIM37, DHX57, DNAJC10, MECP2, ZNF790, PINK1, THAP5, EZR, OVCA2, TMEM39B, ZFP2, NACC1, RBM19, GOLGA5, CTBP2, BTBD9, BTRC, RAD21L1, JUP, MEMO1, BRSK2, UNC80, STXBP1, DSG3, MYO1E, PLA1A, ANOS1, NUDT6, TCF7L2, OSBPL8, PHF2, SLC38A3, TNRC18, VSIG4, UBR5, BIRC3, ASAH2, COL25A1, LTN1, RANBP2, ADAM33, IL27, NBEA, FAM168B, RUNDC3B, IFNA10, CSTF2T, LMTK3, POLR3A, NFE2L3, CTTNBP2, DUS1L, SLC35A3, COL5A3, MUC21, KMT2E, RPAP1, AFAP1L1, RB1CC1, NUDT17, P2RX5, DBX2, BAZ2B, WDFY3, BRF2, TANC2, PMM2, IQGAP2, FCRL6, SLC47A2, DNMT3A, GRIA2, SVIL, PLCD4, HSPA13, CELF2, PLAAT3, NAXE, ASB14, AASDH, SCARA3, PHF3, IL17RA, PARD3B, WNT7B, STARD9, TWF2, PCOLCE, PHIP, CYP17A1, AP1G2, PNPLA7, GABRB3, NF1, HHAT, GOPC, ENTPD6, INSC, SH3D19, FBH1, ETFB, QRICH1, RAPGEF3, ARHGAP30, TAOK2, SPDYC, TYW5, LDB1, OR52M1, B4GALNT1, ASXL3, CALU, KDM6A, IFI30, C18orf54, DUOX1, CTNNA3, YTHDC1, ANK2, FARP1, HMMR, BRF1, SORBS1, OR4C11, SLC12A6, TRRAP, KLC1, NHLRC2, ZMYND11, ANO9, SYT7, RAI1, ATF4, THSD7A, PLVAP, PRKAR1B, PSMA3, TRPM3, G3BP1, SETD2, USP45, SMARCE1, ITSN1, JARID2, ATP1B1, MDN1, AVPR1A, CPSF7, MPHOSPH8, KCNQ2, ZNF687, FAM169A, USF3, STMN4, MAPK9, EP400, STXBP5L, CRIM1, RFX7, KATNAL1, SCUBE2, ZFAND5, ZNF226, METTL26, DNAH5, FOXP1, PIP4K2B, SPAG9, RAB2A, CUL3, SMC3, HAPLN3, ANKFN1, SUCLG2, CFAP43, DOT1L, ZNF614, TNFRSF8, UBN2, ST3GAL6, BTBD6, CYB561D1, GPR171, PFKL, SMURF1, EFR3B, SLC6A8, SETBP1, BRWD1, SMAP2, TRIP11, UBR3, AP4E1, GRIN2B, ZBED11, STKLD1, MEGF6, HELZ2, NPBWR1, DGKD, MFRP, PAX5, HEATR1, NUAK1, USP15, KLHL7, BSDC1, BCLAF1, DYSF, APH1A, NSD2, DPP3, DOCK8, CHD7, GALNT18, KDM4B, TECTA, GGNBP2, STARD10, OFD1, HOXD1, MKI67, ADTRP, MGRN1, ARHGAP32, MSL2, MYOC, OVOL1, MYH2, RNF213, NFIB, CELF4, FPGS, PER2, SPATA13, SMCR8, ADAMTS9, FBXW11, MRE11, FBXO11, MUC12, UTP6, PLXNB1, CHD4, C5, IPPK, CDC42BPB, KLB, PBX1, SRCAP, MLANA, CMYA5, NCKAP1, ZNF598, LRRFIP1, CBX4, SLC22A7, MAK, PCSK2, ILF2, ATP10D, NFATC1, TAF4, TLK2, BLTP2, APBB1, DMWD, HIVEP3, UNC5B, DDX60, LARP4B, PRR14L, FER1L5, SMARCC2, NSD1, GRIK1, INTS1, AMOTL1, CCDC87, XPO4, PSD3, PYHIN1, GPRIN1, G3BP2, MYT1L, RO60, C11orf24, AOPEP, RANBP17, SRPK2, CD101, RIMBP2, RAPGEF4, ECE1, TBR1, DLL1, CRTC2, KNDC1, SYNGAP1, CD163L1, CTCF, SIRPB2, ECM2, PAFAH1B2, AMPD1, TBC1D23, TCF24, BRCA1, FAM177A1, ZC3H11A, ESRP2, SLC25A30, SPTBN1, CYLC1, FGD4, TTN, WDR33, OR10Z1, ARHGAP44, ACOX2, MYO9B, SLCO1B3, EMSY, UMODL1, MAD1L1, OR51A2, TLR3, DDX3X, SLC4A5, CTNNB1, NDST4, SHANK1, SLC35G1, TNRC6B, PRPF40A, NAXD, KMT2A, COG5, LYPD4, KREMEN1, BIRC6, XRN1, ARHGAP5, PHF23, EFCAB5, BCL11A, NINL, KMT5B, SHANK2, HMGN2, SCP2, ZC3H14, NEDD9, SCN2A, CEP120, SKIC3, IRF2BPL, UBAP2, FLG, RESP18, LRP6, ANKMY1, NME9, NOP53, TRPM6, PRSS38, ZC3H4, CACNA2D3, SHANK3, DSCAM, SPINK5, ENTR1, MICU2, AMBP, ZBED8L, TBCEL, L1CAM, NOL6, ARID1B, ADNP, SLC25A6, LSM3, HECTD4, FANCE, SKI, MORC3, BRSK1, ATRN, PTPN13, C10orf90, NME8, ASB17, CSMD2, MTUS1, NXPE4, ANKRD11, PHF21A, INTS6, REXO1, NRXN1, ZNF490, CUBN, BTN1A1, DENND5A, UGT1A1, RUNDC1, DBF4B, DIP2C, CFAP410, NLRP12, ANO5, DIP2A, ADSS2, BNIP1, PDE11A, SCN1A, KIAA0232, FBXW5, PRMT2, CDC73, UBAP2L, ZWILCH, OSER1, IL3, VCP, ABHD12B, CAPN8, HIBADH, BMAL1, HGF, PLXNA3, FRYL, AZGP1, KLHDC10, GRAMD2A, HCRTR1, CNOT3, RALGAPB, TTK, RGS2, KDM5B, MYH10, CMPK2, RP1L1, ITPRIPL1, ADCY9, IGSF3, CIC, CASZ1, TRIM66, POLRMT, TNC, SCN7A, TRIM17, RERE, GIMAP8, DNAH17, OLFM3, PRPF8, CCPG1, NIN, EBF1, SPEN, HYKK, MBD5, RIPOR3, KAT6A, ZFHX3, KDM1B, ZBTB45, DSCAML1, MSH2, TMEM45A, WAC, ARVCF, CHM, CHD2, TSPAN17, KYNU, COL6A6, LEO1, POGZ, KDM3A, PPP2R5D, KIF21A, SPP2, PHF7, DYRK1A, SPRED2, TRPM5, CHD1, MOV10, TPTE, KATNAL2, LRRC4, CCNT2, ERBIN, EIF2AK2, PLEKHO1, RPH3A, PPP1R7, NAPRT, NCOR1, CEP295, BTAF1, CDKL5, IFT88, RNF38, PTEN, USP29, ASH1L, TCF3, DGCR8, PATJ, AHDC1, PSMD12, TRIO, SLC25A39, CDC23, CYP27C1, FAM8A1, HEATR5B, ARID5B, TERF2, SUFU, SETD5, LRP2, TM4SF19, CCSER1, MED13, SORCS3, DVL3, ITGB5, SCAMP2, LIG3, DOCK5, RASAL1, CASP8AP2, NMT1, S100G, GSDMC, TOR1AIP2, NFIA, CCIN, SRSF11, NAA15, CCDC125, NR3C2, OXR1, SLC33A2, MED13L, TBL1XR1, RELN, SDR42E1, RIMS1, PCDHA13, TCF4, MSH4, ELAVL2, FAM91A1, POTEH, NPAT, GIGYF2, MTMR12, LRRTM2, RCBTB1, SPRY2, IFI44L, PHF12, POLI, CCM2L, CDH10, MUC5B, AXL, SET, ZFYVE26, CHD8, KMT2C, ZC3H18, SCNN1D, KAT2B, TRIP12, JAKMIP1, BST2, CC2D1A, AKAP9, USP54, DPP4, TCF20, DCP1A, KIF11, PEX11B, ERF, ZNF853, PITPNA, XKR6, TSHZ1, STAM, ITGA5, ABCB6, MYBL2, COL9A2, STRIP1, TSC2, CCDC171, RNF146, KCNS3, TSPAN4, OR2T10, DST, ATP1A1, FXYD5, PTK7, TMEM131, PDCD1, ACACB, SH2B1
